Source: Rummagene, which extracts columns of genes from supplementary tables. Genes are given as human symbols even where the study used another organism, and not in the table's order.

Genes (7): CA9, CD19, CEACAM5, CLDN18, EGFR, ERBB2, PROM1
Column: sciadv.adj6251.nxml-Table_2-Target

Paper: PMC10889354
